Paper: PMC11171005
Source: Rummagene, which extracts columns of genes from supplementary tables. Genes are given as human symbols even where the study used another organism, and not in the table's order.

Column: cancers-16-02054.nxml-Table_3-ENSEMBL_ID; cancers-16-02054.nxml-Table_3-Gene
Genes (10): SYNGR1, MANF, CHAC1, TAF7, HJURP, TIPARP, HSPA5, ATG16L2, HSP90B1, ERMN

Column: cancers-16-02054.nxml-Table_4-ENSEMBL_ID; cancers-16-02054.nxml-Table_4-Gene
Genes (10): IL11, UNC5B, TSHZ1, VEGFA, HK2, DHRS3, HOXB3, MLXIP, ADAMTS14, BMF
